Paper: PMC9587912
Gene lists read by software from the paper's tables and supplementary files (Rummagene). Names were converted to human gene symbols, whatever the organism studied; row order is not kept.

Column: 1493744.f1.docx-0-co-DEGs
Caption: The abbreviations have been provided in Supplementary Table 1. The online version contains supplementary material available at the website of Genetics Research  Click here for additional data file
Genes (15): TIMP1 IFI27 TNFRSF1A PTX3 SPTA1 RGS2 LCN2 S100A9 TLCD4 NKG7 SLPI OLFM4 ZNF493 VMP1 FGL2

Column: GR2022-1493744.nxml--Gene_symbol
Caption: it was found that only TNFRSF1A had a specific expression change in the liver (**Table 3**)  TNFRSF1A has a specific expression change (√) in liver tissues after comparison with the DEGs in GSE60088OSMRTNFRSF1AICAM1STAT3CXCL1NFKBIZLITAFSAA2
Genes (8): CXCL1 LITAF TNFRSF1A STAT3 SAA2 ICAM1 OSMR NFKBIZ
